Paper: PMC4426843 (part 8 of 10)
Gene lists read by software from the paper's tables and supplementary files (Rummagene). Names were converted to human gene symbols, whatever the organism studied; row order is not kept.

Column: supp_btv023_supplementary_table_3.xls-CLIP_Targets-Collino
Caption: Supplementary Data
Genes (1596): MRPL27, SV2A, MAPK1, CXXC4, GLG1, PIK3CD, MOXD1, ITGB1BP1, SREK1IP1, CHAMP1, MTAP, TMEM120B, MYO5A, MKKS, SERBP1, NEO1, MTPN, ADAM10, TAF15, CYB5B, METTL21A, ACOT7, RBM26, ERBB4, MRPS35, SUN1, PTPA, PPT1, PPP1R12B, JADE1, ITPK1, SAR1A, KANSL3, AMOTL1, TLE3, SELENON, CIAPIN1, REV3L, COPS7A, BCL2, SF3B3, SRCAP, LONP2, SNX18, PHKG2, NUPR1, ATL2, KXD1, RANBP17, FER, GTF3C4, OCRL, DCAF11, HYOU1, MTF1, AMMECR1, ST13, ZBTB34, OTUD4, SENP2, STT3B, CA12, SLC7A6, USP2, DNAJC14, DMD, FICD, DIP2B, FRAT2, SRF, USP54, CYB5R3, SLC25A37, EPB41, ZNF180, RPL35A, POLR3H, PPP3R1, PPP2R1A, ABCC5, THOC2, POLK, KLF12, ABLIM1, KDM2A, FDXR, AP3M1, NSD3, PPP1CA, MBP, CASK, ETFA, RAP1B, DEF8, B4GALT1, PDE4D, TNFAIP8, ENDOV, BTG2, MTMR3, ADNP2, TRIM33, STXBP1, CBX6, BBS12, CSNK2A2, GPAM, CNOT12, XYLT2, PAPOLA, ADH5, SNX12, MALSU1, ATG13, LASP1, CCDC6, MARCKS, SH3KBP1, NBEA, ZMAT3, LPGAT1, SUSD6, BAG5, SPSB2, DMPK, ARL5B, LIN7C, RBM24, BICC1, PRRT2, SNX16, EDEM1, AMBRA1, MDH2, UNKL, LCP1, SRRT, UGGT1, HIPK3, SAMD4A, RPL13, PES1, NAV1, DHTKD1, LFNG, DDHD1, GTF2A1, ELMO2, BCL2L11, STK4, ZNF780B, PTDSS1, NAP1L1, AGO2, ARID2, FERMT2, MED22, CDC5L, KIF21A, VPS13B, MFN1, POLR2A, CAST, FOXN3, CEP192, SPECC1, ABR, LPCAT3, SORT1, ZSCAN25, PMPCB, TRAM2, PFN2, SPECC1L, IP6K1, CCDC124, DECR1, GZF1, PTAR1, EIF5, IREB2, TMEM107, JAZF1, FOXK2, TMED7, SFT2D2, MAP3K21, ZRANB2, RBM7, IGF2BP3, ZNF142, CSNK1E, CAND1, DNAJA3, CNIH4, CDK6, ATP7A, RNF6, FURIN, LSM4, PRDM4, CLCN7, DCTN1, ANKRD11, C19orf12, ATF1, PPP2R5C, KIDINS220, ZNF557, FGF9, NAA50, FBXW11, FBXL4, PRUNE2, CDV3, ARHGAP19, HMBOX1, APBB2, GIGYF1, PYROXD1, H4C13, LBH, TEF, ZDHHC23, MID1, EHD1, ZNF500, PDK2, LITAF, PLCXD3, ZNF445, ZNF652, MAP3K2, N4BP2L2, ATG14, KNDC1, CCNB1, VMP1, MAP2K3, RAF1, ZNF75D, SCAMP1, RANBP10, AFF1, PLSCR4, YAP1, KIF1B, HINT1, MSL2, ENSA, EIF5A2, POLR2J, CLCN3, ACTR3, TUBA1B, POGK, SCML2, FKBP1A, NCSTN, VAPB, SAR1B, SLC35A4, RALGAPB, NF1, CDK19, ZNF639, FLOT2, DMWD, SEC22C, NIT2, RUNX1, KIF5B, FAAP100, SQSTM1, PC, CERS5, FIGN, MED16, PRSS12, SIK3, DHDDS, LZTR1, GOLPH3L, RPS4X, SERPINE2, STRADA, TANC2, BAHD1, EIF3M, PBX1, RORA, PLXNC1, PGGHG, STMN3, GFPT1, SIX1, ARHGDIA, CCDC88A, CDK14, PLA2G12A, HIPK1, NACC2, KANK1, AP5S1, MPDU1, ADGRG1, CSPP1, SP1, ITM2C, IPO9, ZNF12, VHL, ZKSCAN5, CEACAM6, MAPKAPK2, HBP1, ELAVL2, STX16, AKAP11, PGAP3, STAT2, NUMB, GPATCH2, UBE2R2, ATP2B4, SETD7, DALRD3, SPTLC2, PRKAB2, SOX11, RBBP8, ATP11C, ZNF92, IGF1R, ZNF592, GOLGA1, TSTD2, MLF2, DCP2, NIN, INSR, TNFRSF10D, ADNP, SLC25A17, HOOK1, IPPK, ALG1, ADAM15, KCTD21, HNRNPA3, CPSF7, PPP6C, RLIM, FBXO3, AGPAT3, EXOC8, ABCB8, SON, RBFOX2, MECP2, GLYR1, SLC25A26, LRRC8A, TLK1, PID1, BBC3, THBS1, CGGBP1, STK40, RBM25, PURB, VMA21, BAZ2A, RBPMS, KCTD15, BMPR2, SEC61A1, ARF4, DIP2A, TOP3A, RHOBTB3, KIF24, BCAP31, CES2, SOAT1, MGA, AGO1, KPNA1, MAP4K2, SOCS5, GGA3, NDUFA11, RC3H2, TIMM13, U2SURP, RGMB, CUL3, PRKAR1A, RNF11, KYNU, IRF1, NECAB3, CYBRD1, SMOC1, FOXO1, FXR1, PAN2, HECTD4, CREBL2, RASSF3, PDE5A, TFG, CD274, POLR2F, ENTREP3, KLHL42, SF3B1, NUDT6, NDUFB8, GDI2, CYFIP2, NID1, AGPS, LMNB2, MDN1, RARS1, CREBRF, CCP110, DTNA, ACVR2A, RHOF, CLDN4, RTN4, LCN6, SCP2, SH3PXD2A, RAB40B, PTK2B, PCGF3, ZNF655, AKT2, DAP, UQCC2, HLA-C, DCAF8, GMEB2, TMEM106B, OSBPL3, ETNK1, H1-10, UTP4, CFL2, ZNF320, LARP4, PKM, FAM162A, SESN1, ZMIZ2, ZNF615, SPTY2D1, ARF3, KCTD2, SLC35A5, ELP1, KDELR1, ARL6IP5, PHAX, VTI1B, ING3, AVL9, NDFIP2, ACAD9, PON2, JARID2, MGAT4A, BCAT1, RREB1, B4GALT5, CS, CIRBP, TOMM20, NXF1, SLC7A1, ZBTB41, OTUD7B, CHERP, CTBS, SENP6, INCENP, CDCA7L, BIRC5, IKBKB, CSDE1, MAGI1, FASN, TFDP1, CD164, CDC42SE1, TMEM38B, SHOC2, RAP2B, THOP1, KCNC4, STX3, MAT2A, CCT3, GPSM2, ARPC1B, GABARAPL1, HDLBP, PYGO1, RNF38, ZNF275, UBE4A, ARHGAP23, NUDC, MSTO1, ZNF385A, OTUB1, ADAMTS5, NEGR1, CKB, MAPRE2, UCK1, CYB561D1, RNF169, ARHGAP18, CCDC126, SRSF9, DGCR2, CHRNA5, CDKN1B, MINDY2, BRD2, ACVR2B, DAAM1, SLC66A1, PPP4R1, RCAN3, ZMYND8, KRABD3, MGAT1, ZNF585B, STX6, ST8SIA4, SMARCAD1, ZDHHC18, G6PC3, PAN3, CSNK2A1, DIDO1, ZNF512, SEC62, MAPK8IP2, SAE1, IRF4, SCAMP2, GPR63, SSX2IP, PELP1, NNT, G3BP2, FGFR3, ZBTB7B, PELI3, TNFAIP2, ZNF566, PLIN3, NLE1, MTDH, ARL8B, NCS1, ONECUT2, TOR1AIP1, NPM1, RNH1, PALM2AKAP2, DRAM1, ARIH2, TLR4, MTMR14, ABI2, NFIC, TOB2, LAMP2, CCNDBP1, BBX, EDIL3, BDNF, FOSL2, TMEM250, KHNYN, MIEF1, WIPF2, TP53INP1, CD200, ZFYVE26, CRKL, TXNL1, PNRC2, HECTD2, SELENOI, RNF141, CREB3L2, KATNB1, MAFK, BCKDK, PTPRD, PDE4DIP, HIC2, ERLIN2, TP53INP2, BET1L, ORC4, TMEM101, ACSL4, NTN1, ARID1B, HEG1, ILF3, MYO6, UBE2V1, VDAC3, SIRT2, TATDN2, SPIRE1, ATIC, PCMT1, ZFYVE1, ATPAF1, MGLL, GINS2, ATP5F1A, TMEM108, SLC27A5, UBE2D2, GAB2, DHX33, USP14, SLC25A40, SLC27A4, ATRX, CCDC85C, ZMYM3, SBNO2, NCAPD2, MPHOSPH9, UBA52, NUP54, FAM114A2, LIN28B, MIER3, TMOD1, GPN2, NFAT5, PRR13, GATAD2B, PSD3, YKT6, SLC36A4, BTRC, NUDT4, FLII, ZBTB44, PTBP3, NCKAP5, LRRK2, RAB8B, SCAI, UGCG, ZC3H7B, NPRL3, NDRG4, AIFM1, TBC1D14, MESD, ADAM19, BCL11B, HTT, PDZD2, ATF7, UTP23, RTL10, SLC39A10, SLC36A1, ACAP2, CYLD, PSAT1, TRMT61A, FNDC3A, HIP1, DVL3, TRIM59, PEG10, MKRN1, AGGF1, PSMD12, MTUS1, PRPS1, TOR2A, ENAH, MARVELD2, CLTC, RBM8A, HIGD1A, SWAP70, ARFIP1, DLG3, TGFBR3, CYB5R4, PPP1R16B, MFSD1, DIRAS1, KLC2, MPZL1, MMS19, ENTPD1, DCTN5, RAB11FIP3, UQCRC1, LDLR, PFAS, PMEPA1, RACK1, MSL1, MGAT4B, SDK1, MFGE8, PHC3, GRSF1, TSPYL4, ATP11A, TBC1D16, ETV1, HOXC8, CCNT1, ARHGEF7, ELL, CRTC2, NCKAP1, FBXL19, MAFG, ZFAND5, MED29, CDC14A, FKBP15, SESN3, STRN4, CARF, GLS, HNRNPL, TRIM26, ZSCAN30, UBE2J1, VPS39, RAP2A, PPIL1, MYO1C, LMBR1L, INTS6, MDM4, DDX56, GCNT2, ACADM, SLC12A2, ZNF707, TRAF1, FAM135A, PPP1R3B, NAPEPLD, MLLT3, PAWR, SLC35B4, CCND2, RPL14, LPP, ETS1, EIF4EBP2, ARPP19, CUL2, DICER1, PELI2, NFXL1, SEPTIN9, POLR1F, AK4, DGKE, NTNG1, M6PR, HIF1AN, SH3BGRL2, CLCC1, LIMK2, SDC1, NCAPD3, POLR2G, WASL, PSMC3, TPBG, EIF4G1, LYPLA2, ZFYVE27, ARHGEF12, PRPF38A, COPS2, ATF2, TMED10, SPHK2, TDP1, FBXW2, VPS36, RICTOR, RAB11FIP1, CLOCK, RUNX2, RFLNB, CYTH3, GATAD2A, AP2B1, CCNT2, SNURF, LCORL, MAP3K4, ARFGAP2, PTPN23, CNP, UHMK1, ARHGAP5, RNF123, ZFP30, PIK3CB, TYSND1, CLN8, BCL2L2, TSPYL2, BBS1, STK35, KDSR, INO80D, RAB11FIP5, ARHGEF39, HNRNPA1, TCF3, YTHDC1, TOLLIP, ORC2, SLC38A9, PHACTR4, ENPP4, TEAD1, SPOCK1, TBC1D24, DLST, PRPF40A, REEP3, SSH2, DDAH1, GOSR1, STS, CAMK2D, PTK2, NLRC5, BTBD7, IL1RAP, ERMP1, LTBP3, NCLN, PHLDA1, AGPAT5, NOL9, ACOX3, G3BP1, ZCCHC2, SKIL, RNF4, BPNT2, DSTN, XPO1, SMPD4, SLC75A1, TNK2, SIK2, CHTF8, CRP, CTSC, SYNCRIP, SERTAD2, MKNK1, EPHA5, FNBP1L, PTCH1, PDPK1, WNT7B, PPP6R3, RHOBTB2, PPP2R1B, ESPL1, PTER, RPP30, HMGXB4, SLC4A7, USP12, PAICS, MPI, DCTN4, CD74, ZNF229, MAPK14, ESRRA, SYK, TUB, UBE2K, CCSER2, COL4A4, GRK6, NFATC3, SRSF1, PAK6, TP53BP1, YEATS2, CMTR2, CD47, CCNY, CARHSP1, ATP8B4, MOGS, ELOVL7, PCBP4, ZNRD2, PTPN1, GRAMD4, SMCHD1, FYRD1, PXN, PRTG, STMN1, NME4, WDR4, MTRF1L, NAA60, LY6E, SUMO3, LRRK1, ADM, KIRREL1, SMAD5, DCAF7, HDAC7, DMTF1, USP13, TLCD4, PGRMC2, MYB, ADAT1, MACIR, UBR7, SLC2A3, ZNF148, SLC22A23, PTCD3, PLEKHA3, PAFAH1B1, POGZ, CPEB2, FEM1B, RPL28, DDX3X, MAPK9, CCT5, COG7, PDE7B, COX10, FLNB, PPARG, LRPAP1, HNRNPUL2, NEMP1, RARG, MRPS7, RBSN, GANAB, TFPI, WNK2, KCNAB2, NUP210, ETV3, PDXK, TGFA, FAAP24, AP3S2, FLNA, PTPN22, MLEC, HADH, SYNJ1, ADPGK, RNF216, STC2, NUP155, USP31, RAB5C, ATM, NFIA, MAPK12, WDR6, DNPEP, VOPP1, ABL2, ELL2, MEN1, GPAT4, PITPNC1, NAIF1, WDR33, PODXL, LEPROT, GAN, KRIT1, MED1, PDCD10, STKLD1, LRP8, GNA12, DOCK4, USP45, UBE2W, NDUFS8, SLC2A13, FBXO9, NRN1, TRMT2A, OAZ2, LRP6, CELF1, ZNF207, HIPK2, ATP6V1C1, HSD17B4, STRN, BCL2L13, VCL, GPR132, DCBLD2, AP1G1, MTHFR, YWHAQ, TCF12, CPEB3, P4HTM, ANKH, NFS1, GTPBP3, CLEC2D, NRDE2, BNC2, CARM1, RAB21, VPS28, LIN54, FNDC3B, DEDD, CYTH2, USP20, PEAK1, RNMT, MBOAT7, CINP, MAP3K3, UBE4B, VDR, RALGAPA2, POU2F1, ATAD3A, STK38L, STEAP3, LNPEP, CRNKL1, DHCR24, DUSP8, CASP2, NEK6, MXD4, TNRC6A, RTKN2, BRCA1, FAM161A, H2AX, RAP1GAP2, IRAK1, ADCY6, DDX42, TNFAIP3, DCAF10, ATP2A2, ZBTB7A, PARVA, AKR1B1, SF3A1, AGFG1, UBE2N, STYX, SLC5A3, ASXL2, IFNLR1, QKI, AHCYL2, SLC35F6, JMJD6, ARFGAP3, ELF3, TRMT112, DOCK5, NFIB, SMC1A, PDPR, POPDC1, HID1, KRAS, TSLIG2, MTMR9, RIF1, OTUD3, CEP43, TNRC6B, RIMKLB, MAP3K1, SEC14L1, KAZN, ATP7B, PSME4, SRSF2, PAQR8, DNM2, SPRY4, GSPT1, XPO6, PIGA, KIF3B, ZFHX4, PPIL2, BCORL1, MRPL35, GTPBP1, HMGA2, ADAM12, CAPRIN1, IAH1, HBS1L, TM4SF1, ISY1, ACTR2, IGF2BP1, PFKFB3, C6orf120, POMT2, SMPD1, E2F2, PHTF2, SLC12A6, PSMD13, OSTM1, PHF19, BRK1, ARRDC4, FPGT-TNNI3K, IGFN1, HELLS, MPP2, ZFP1, PANK3, POM121, NIPAL3, PDK1, IL6ST, RTTN, ELK4, CHP1, C6orf89, WDR36, B3GNT5, NEDD9, PIK3R3, GPR157, MBNL3, LATS1, DYNLL2, SDHAF2, TBL1XR1, LMBR1, CNOT6L, ERAP1, LUZP1, PHF20, MRPS5, KMT5C, CNOT6, EDARADD, ZDHHC16, RGMA, TMEM11, HNRNPD, CAPN10, WDR62, PRPF39, DGKH, OGDH, CDC42SE2, CRCP, SUN2, ZNF680, ALDH7A1, CEP120, NPR3, MED4, APTX, ARFRP1, SSR1, FAF1, WDR5, BACE2, SMC2, ZNRF2, BRPF3, BEX3, ZYX, YOD1, NEDD4, PTP4A1, TMEM68, SLC39A9, MGRN1, DNAJC5, MDM2, TACC1, CLIP1, MPC2, CLCN6, ADARB1, KPNA6, SOCS4, TENT4B, MTMR4, ITGB3, AKT3, EXOC6B, TYW3, RRM2, RFT1, PEF1, SIAH1, TIMP3, PHF2, PDS5A, B3GNT2, FBXL5, TLR6, PACS1, SAP18, FBXO21, CREBZF, PPP2R5E, USB1, IGF2, ZSCAN9, IVNS1ABP, ULK1, IL2RB, SLC7A5, CDS2, LPIN2, PPP1CB, NBEAL2, USP34, RAI14, SGPL1, GOLGA3, PSEN1, FBLIM1, FADS2, DEPDC5, MKI67, CLDN12, LARP1, SRRD, TRIM68, SSH1, SLAIN2, RAB11A, TTL, ZMYM2, UBN1, EPS15, MADD, PRPF19, ITPKB, KMT2C, ACAP3, FBXO31, SOD2, PER2, ZC3H11A, SH3BP2, ARID3A, ARMC1, PCCB, AREL1, ADAR, RFWD3, UBE2I, SEMA6D, SKP2, PIEZO1, GALNT1, PIGT, FBN1, MRTFB, RIMKLA, AGPAT2, KATNAL1, SLC7A2, SNRNP48, ABHD2, WDR18, SLC7A6OS, PIK3R1, PTPN4, PPARA, SUZ12, SLMAP, TMBIM6, ATXN1, PARN, CAB39, CENPO, SHROOM3, ITGA7, MRPS2, MEGF9, ANKRD33, UGP2, STK24, AK2, TPM3, NUDT12, PDLIM5, GTF3C5, MFAP3, EDRF1, ZC3H12C, JMJD1C, KRABD5, WDR45, GRB10, GLI2, PTPN3, CLUH, MTCL2, SETX, TRAPPC10, KCNS2, KDM3A, MED15, RAB35, EFNA1, ADD1, ZNF217, SRPRB, DOT1L, ETS2, MKNK2, BRWD3, FOXK1, UBQLN1, DYNC1LI2, PGM2L1, RPL18A, HOXC6, ANTXR1, DNAJC16, FRS2, NISCH, LYRM4, REL, BAK1, KCTD20, NIPAL4, RAB18, SMARCA5, ARL2, GPR107, OGA, RPP14, SERINC3, MED28, ZBED3, SGK3, FBXW8, DENND6A, HLA-F, EHF, KLF13, GMPS, REST, RPS6KL1, DIAPH1, GOLGB1, FZD10, FOXJ3, UBE2V2, AGAP1, SCML1, SKI, TRIM37, ADAMTS1, CLU, ZHX1, SELENBP1, IKBKG, IKZF3, RPRD1B, SEMA4B, DIAPH2, MAPK8, PISD, PEX11B, BTBD9, PAQR3, SEC11A, SLC16A6, DDR1, MFF, SLC12A8, USP22, TNFRSF10B, SETD2, CDC42BPA, PPP1R15A, ATL3, NECTIN2, BAP1, ZNF286A, DNAJC3, CUX1, DSN1, OSBPL8, ECH1, SEL1L, ERCC2, TAF8, TMOD2, FBXO45, RAB31, NRSN2, NSUN4, PAG1, PPIF, SLC19A2, SRGAP1, GET4, TNPO1, HSPA8, SH3TC2, PCDH7, GRB2, CHEK2, RYBP, UBE2D3, IST1, PLAG1, NEDD4L, CHST10, IPO4, ATXN1L, SNX27, FBXL12, DPP9, HGSNAT, ARL5A, MPDZ, AJUBA, LARS2, PRKAR2A, RBMS1, MSI2, ZFYVE9, SPRED1, ATXN7L3, REEP2, ASB1, ITGA2, SGSH, KDM4C, CAMTA2, ZNF326, OSBP, TAPT1, ATG9A, ACTN4, YY1, IDH3A, CDIPT, DDX6, KLC1, SMAD4, UBE3C, AIDA, RAB40C, FOXP1, SLC12A7, MAPK3, ARHGEF2, MYORG, FOXP2, RAPGEF1, NIPA1, ST3GAL1, DCAF5, KPNA5, PPP2R2D, SLC35B1, PIK3C2A, BMF, CCSAP, TTC8, NR1D2, AMACR, ZEB2, IPO7, SFXN1, CDIP1, YIPF6, KPNA4, NEURL1B, LMTK2, ATP13A3, TMEM109, RACGAP1, MAN1B1, PEA15, CACUL1, ERGIC2, AKAP13, SMAD2, PTPMT1, SEMA7A, STAT6, H2BC18, CMTM4, KCTD10, SHTN1, IMPDH1, HACD3, CPNE7, ZBTB4, ATXN3, FAM32A, LDLRAD4, SNX1, YLPM1, TRPS1, EPG5, NCOR2, DENND1B, CNOT3, ZNF627, MCU, NCKIPSD, NSD2, TFDP2, DPAGT1, PAM, RPS9, SLC25A24, RBBP4, SIRT1, TGFBR1, HS2ST1, GCC2, LCOR, KIF5C, SLC11A2, SLC25A12, LRP10, ASPH, EIF1, CDHR5, ZNHIT6, PEX5L, CBX5, ABHD17C, PEX5, CEP20, RAB5B, TBC1D7, ZNF100, TIMP2

Column: supp_btv023_supplementary_table_3.xls-CLIP_Targets-Davidson
Caption: Supplementary Data
Genes (167): MBNL1, TNKS, KAT2A, SLC26A6, MON2, STX3, DDX17, CCNT2, FTO, RIF1, YAP1, MTPAP, LIG1, MIER3, TANC2, SCRN1, JPH1, PAG1, PJA2, MINDY2, CBX5, ITGA2, ASAP1, PAQR3, LCOR, RNF38, TNRC6A, ZSCAN32, CCND2, PURB, ANKRD33, SS18, CILK1, ATXN1, SIX4, ZNF627, CBX8, GLCE, CGGBP1, TXNDC5, SFXN2, EGLN3, RHOBTB1, CBFA2T2, LCORL, DDX6, LPCAT1, PPP1CB, REV3L, PEG10, SH3D19, INTS6, SLK, ETS2, CUL3, TCF7, TMX1, APH1B, BCLAF1, PLAG1, SLC9A6, PLA2G12A, CCSAP, SMAD2, POU2F1, NSD2, TEAD1, OSBPL9, MSI2, CASK, TKFC, CPEB3, NDUFAF6, KLF3, IL6ST, HIPK1, GABPA, SEC61A1, SHANK2, KCNQ5, KDM3A, PREPL, DCUN1D4, MAFG, MYNN, HOOK3, PIK3R1, POP4, RNF19A, YIPF6, SYS1, GPR157, IFNAR2, VAV3, SRPRB, KPNA4, EIF5A2, RICTOR, STEAP3, PRKAA1, UBR3, DNAJC5, IPO8, RABEP1, TXLNG, TRIM71, DESI2, SLC23A2, CEP43, CENPN, SUCLG1, GFPT1, BMI1, SIKE1, PGM2L1, ARL4C, ZMYM2, PHF20, TSEN15, VOPP1, FMNL3, EGFR, DOP1A, TRMT13, TXNDC17, TRIP12, GLIPR1, CEMIP2, MAP4, HNRNPA3, MTMR1, ADAMTS5, PAXIP1, RNF213, IKZF1, RFX3, SPAG5, TMEM123, BRD7, FHL2, NUP214, RAB6A, BZW2, ERCC3, SLIT2, TATDN2, CA13, CCNT1, SLC39A8, LYSMD3, RUNX2, AGFG1, WASL, LPP, TRAF5, ABL2, PLEKHF2, TRAK2, SCARB2, PHF3, PPP1R12B, CEP97, CLASP2, KCTD2, SERBP1, KIF1C, SSR1

Column: supp_btv023_supplementary_table_3.xls-CLIP_Targets-Flavin
Caption: Supplementary Data
Genes (506): LSM4, RCOR1, TNRC6A, NEGR1, OCRL, YOD1, BPTF, CDC42SE2, HIPK2, BMF, ACO1, CAMK2G, DDX21, GREM2, PLEKHA2, ONECUT2, FBXO31, PTPDC1, HIC2, ATRN, DYRK2, MTMR3, SIRT1, INCENP, HSDL2, NIPA2, ZBTB43, PPP6C, ACVR1, NAA50, KDM2A, SRM, ISYNA1, POFUT1, ERCC3, PPP4R3B, LMBR1, SMOC1, TRIM25, TMT1A, GFPT1, IPCEF1, CANX, TRAPPC1, METTL8, PDXK, GEMIN5, PPM1K, PAFAH1B1, RAB5B, PTPN23, ATP7A, SCLT1, SMNDC1, RTKN2, CPD, DYNLL2, E2F1, GXYLT1, ZNF35, DDIT4, GSR, SAMD8, GLG1, UBE2H, SNX8, KIFAP3, ZBTB47, ADAT2, CORO1C, ENPP4, GORASP1, TMEFF1, CDIPT, ATXN1, RBM15B, SNRNP200, HNRNPUL2, SOX5, ACOX1, FGF2, POLA1, EIF4H, SMAD4, PCDH20, HTRA1, AMOTL1, TUBA1C, NUCLEOLIN, PIK3AP1, UMPS, SP1, MEF2D, ZFYVE26, APH1A, KCTD20, SLC30A1, STK40, RPAIN, USP31, MOCS3, NLN, UBE2G1, GLO1, DDHD2, WIPI2, GTF2H3, ASPNAT, IL16, PPIA, GOT2, RPS9, PPIL2, GOPC, ACSL4, ENTPD4, AP4S1, SEPTIN7, AGO4, IGF1R, TOMM40, RNF43, ZC3H12C, ASB7, SRSF10, ZNF106, GPR63, ATP6V1A, SPOCK1, ADAT1, CLEC2D, JAZF1, FUS, RTTN, RBM8A, RTN4, WDR6, FADS3, NFAT5, IVD, LPCAT1, BMI1, LASP1, RAD18, TLL1, USP36, BMPR1A, TMEM97, CCNT2, FOXJ3, GATC, SHROOM3, STK38L, ARHGAP19, EIF5B, TMED8, CPEB3, MBTD1, CISD2, LYSMD3, ATRX, PKP4, HNRNPD, SLC12A7, ATF6B, FOXP4, MKRN1, SMAP1, RXRB, MRPL21, NAPB, TSC22D3, RAD1, IST1, SPECC1, MTF2, DSTYK, SLC35F2, SESN3, TNRC6C, MIB2, TMEM33, PRMT2, MCM2, BRWD1, RPL31, CYLD, RALGAPB, ATL2, UGGT1, KMT2C, KIF1B, ATP2A2, PDHB, GPCPD1, NUDT16, STK35, CALU, CA5B, ACAP3, NF2, RBBP4, DDX3X, AMD1, EIF4G3, CDK5RAP2, LNPEP, TESMIN, GRSF1, IL18, HYCC1, PPP2R5C, SLC11A2, FAM3A, GRB10, PJA2, AK2, SLC31A1, MTREX, ACADVL, NEO1, INO80D, DCK, DBT, CPSF6, PDLIM5, NAP1L1, SMG7, CASP2, ACVR2B, SLC25A37, ARHGAP5, JARID2, SLC2A3, USP12, PIK3CB, SNIP1, ORMDL3, RRP1, OTULIN, ANTXR1, GLS, LCOR, CES4A, SERF2, FPGT-TNNI3K, HOXC11, TBL1XR1, TYW3, PSMD1, RFK, AGO1, HNRNPA1, HERC4, SREBF1, KMT2D, SOAT1, NIPA1, ENDOG, FAF1, PCNP, CKB, PHF6, USP3, MFNG, PRKAG2, POU2F1, RTF1, PPM1A, LRRK1, CYB561D1, KRR1, RUSC1, ETF1, ZNF850, RPGRIP1L, MED24, SUN2, THOC5, PTPN13, EZR, WAPL, APTX, ZMYND11, DCAF8, NRXN3, PGAP1, FBN1, CDC50A, HMGB3, TP53INP1, MCMBP, SLC5A3, HBS1L, POLDIP3, SLC35E1, PGPEP1, PPIE, DNM1L, CADM1, HIF1AN, KIF3A, MEAF6, PPP1R2, PRKAB2, PAFAH1B2, VEZF1, KLHL8, RNF26, CECR2, CREB3L2, SUSD6, TMEM106B, UBE3A, AMOT, SUDS3, RBMXL1, CRIM1, SENP2, COPS8, H2AZ2, CCDC88A, BPNT2, CYP20A1, SULT4A1, ARHGEF12, CREBRF, MKKS, SMN1, PIK3R3, GNG12, PSME3, BCAT1, GPAT4, UBA6, TNPO1, ACTR8, CSTB, ARPP19, CUX1, POLR2E, SLC26A2, HUWE1, SLC22A5, ETV5, ZNF24, APOLD1, ATG9A, HADHA, CSNK1D, SRSF4, FAR1, DKC1, PRKAR2A, ELMO1, LIMK2, NR2F2, RAB28, ZC3H15, ZRANB1, SSR1, PNPLA4, TOLLIP, CELF1, NDUFA3, PANK3, GANAB, ATG4C, GAB2, CCND2, PDE12, FZD3, SUPT16H, ATG16L1, SMN2, TSPYL2, AMZ1, MYCBP, FOXO3, INSIG1, CERS5, SMAD2, STAT3, SNX1, HMGXB4, SERPINB9, CDK6, SECISBP2, NAA15, ZNF226, SNX16, BTBD3, TTYH3, CD9, CYB5B, REEP1, LIFR, DIS3L, VRK3, TBC1D16, PAPOLG, HNRNPUL1, FEM1C, DNAJC5, EDRF1, AKAP8, U2SURP, CACNA2D3, GLCE, CLCC1, SLC38A9, NRP1, ZFAND5, PTGFRN, LBR, CAND1, KLHL5, TMEM64, CLASP1, RIF1, FLNA, COX7A2L, LDLRAD3, CLDN1, G3BP1, KIF1C, NCKAP1, ZDHHC3, SREK1, CEP43, ARL8B, TAF1B, HIPK1, TUFM, SLC38A1, TSC22D2, CYTH1, ABI2, RAB11FIP3, THSD4, NDUFS7, JDP2, SNTB1, DLX1, ARHGAP35, SUCO, ANKRD17, MRPS21, SLC7A6, NADK, FBXO45, RNF38, SLC16A10, MIEF2, NET1, NUP155, HNRNPF, BNIP2, UHMK1, BRCA1, INHBA, PHIP, TNPO2, DDX54, PTPA, AKAP12, SH3BGRL2, ETS1, LIN7C, MXI1, FBXW2, VOPP1, MAN1A1, MKLN1, AP3S2, JUNB, PREPL, MVB12A, AP1G1, NCBP2, PHF13, DCUN1D4, REEP5, GTF2A1, IKBKB, PIK3R1, EEF1A1, NAV2, TULP4, TATDN1, YAP1, NFATC2IP, CSNK1E, WDR5, ADAMTS5, NFIB, ZNF207, DPYSL3, EIF6, PPP2R1B, ROBO1, PRKAA2, EIF2B5, TACC1, PITPNM3, NEDD4L

Column: supp_btv023_supplementary_table_3.xls-CLIP_Targets-Hunter
Caption: Supplementary Data
Genes (97): RHEBL1, PDZD8, ELOVL6, EFNA1, COPS7B, RBSN, PAQR3, SLC35D1, TMOD1, TRAIP, GDAP2, CFLAR, ABHD17B, CRKL, ARHGAP44, PDIA3, SLC9A6, PDE3A, GAB2, DARS1, SNX29, GLYCTK, PMEPA1, NBN, RPL24, PGS1, POLR2M, ACTN4, ZNF652, DBF4, CYB5R4, WDR1, ADNP, NCKAP1, ANKRD33, ATP11A, MKI67, HNRNPA3, ZNF714, LMTK2, CCNL2, KIAA1191, MTERF3, TMED10, PTPN14, KAT5, DIDO1, ZNF331, TRMU, STAMBP, RBPJ, ATXN2, LIG1, FSTL1, MYO9B, GRK6, ENTREP3, BRD4, RNASEH1, INO80E, TNRC6B, ABL2, FANCC, SMG6, PGRMC1, TPBG, EZH1, TNC, MBNL3, SLC9B1, RBM39, SCAMP5, RAB10, LARP4, WSB1, MDH1, ZNF37A, RXRB, F2R, POU2F1, CTNS, CD2BP2, BRAP, SURF4, MTHFR, ATF7, PELI2, PALM2AKAP2, HAT1, NFE2L1, NAPB, G3BP2, LMTK1, NIBAN2, GPI, CIDEB, RAPH1

Column: supp_btv023_supplementary_table_3.xls-CLIP_Targets-Kraemer
Caption: Supplementary Data
Genes (1419): THRB, GPSM2, CXCR4, VGLL3, BZW1, RAF1, PAX6, SLC25A20, ATP7A, CDK2AP1, LNX2, CTSS, ARL5A, CEP57, DLAT, IL13RA1, NFATC4, ZNF37A, CNEP1R1, CSNK2A1, ST7L, KLHL8, CDK14, PPWD1, NUB1, ATP9B, ATF7, OAS2, RORB, CTSB, OXR1, PGAP1, OTULIN, NOTCH2, PLAC8, APBB2, ATL3, WDR47, KLF13, OTUD3, MSH6, SCD, SLC7A6, MYLK, MCCC1, ZC3HAV1, ACADM, PGRMC1, FPGT, CS, CUL3, SLC16A6, RAB3IP, SEL1L, BRWD3, SLC30A7, SLC25A37, AREL1, MEIS2, ZNF529, ST6GAL1, USP4, DAB2IP, SLC16A14, CRLF3, DUSP19, UGGT1, COX6C, MAPK8IP2, BCCIP, HNRNPUL1, LONRF2, SLC4A7, INPP5B, RANBP17, MKI67, PRTG, ARHGAP4, USP6NL, EIF4H, FGF2, WIPI2, MAPK1, IL16, SYNRG, XPO1, ACOX1, FBXO45, DIP2A, DCTN4, IPO5, UBA6, RIMS3, CTPS2, APAF1, ROCK1, EDC3, CEMIP2, STAT6, MAP4, NIN, SLC35F5, SLC25A24, SLC45A4, ZMYM2, APLP2, TNFRSF10B, CERS6, EVI5, SRRM2, MED13L, TRIO, IP6K2, ID1, ELF4, TP53INP1, CEP97, RAB30, SETX, ZNF12, SLC35D1, ZNF567, MET, CTSC, SINHCAF, FAF1, EIF2S1, MDM2, NUP58, ERBIN, FGF7, CELF2, OPA1, STK35, MCMBP, DYNC1LI2, ZNF829, SLC10A7, TTC28, H3-3B, NPTX1, PDPR, KCTD7, EYA1, KLF3, POLR3K, MRPS11, ABL2, ARPC2, ST3GAL1, PPT1, TRIM39, SMAD2, KDM3B, UBE2I, CTDSPL, XYLT1, DSTN, TMEM120B, SH3PXD2A, SMAD5, POLR3E, RAB35, SRF, CPSF6, DIMT1, WDR19, SLC30A6, B4GALT5, CPEB3, RPL34, PI4KA, MLH1, RABL2A, GNAS, GABARAP, PURB, NNT, MTRR, PAFAH1B1, FOSL2, EZH2, BTBD3, PSMD12, KLHL7, CNOT6L, RNMT, RPAP2, COX4I1, PAQR5, BACE2, CDC50A, ARHGAP5, REEP3, AEN, TXNIP, PSMD11, BNIP2, USP36, PEX19, GAN, IMPDH1, PTPRF, ANKRD33, IL4I1, GEN1, ZNHIT6, PLEKHA8, MBNL2, CHORDC1, RPL37A, DDX3X, FTO, GNS, ZNF460, MXD4, CNNM3, MTMR10, MCPH1, FER, GOLGA3, TBCA, RFX7, LNPK, SCAMP2, ACTB, RAB40B, TET3, AADACL3, ASAP1, SLC2A12, ACVR2B, HACL2, ANKRD42, PRPF38A, TNPO1, HIPK2, REV3L, ZFR, COBL, SLC44A5, TRIP12, SLC16A9, ERGIC1, ARHGAP29, MPI, PTPN11, SCARB1, GABARAPL1, LCP1, LUZP1, CHAF1B, YAP1, CDC25A, COPS7B, DDX17, CLDN12, RTN4, RTCA, EIF2AK2, CNOT6, TMED5, WIPF2, HOXB9, DLD, UBE2V1, PPP2R2A, PSMA6, CORO1C, IGFBP7, TNKS, BAIAP2L1, SLC7A6OS, LCOR, NCAPG2, CDKN1A, DICER1, ATG12, BPNT1, GNB4, RDX, GIPC1, GPCPD1, UNC119B, FXYD5, ATP5F1E, TNRC6C, PTDSS1, PML, LPIN1, SKAP2, E2F3, KDM7A, ACOT8, KMT2C, USP14, RARS1, IPO11, CERS5, SLC43A2, CLN6, SENP6, STK26, PPP2R1B, PIK3R1, ZNF235, PIGK, PTPN3, SLC25A32, CLNS1A, EARS2, PSME3, VAPB, HAUS5, SFXN5, USP37, ZNF793, SRGAP1, IKBKB, CELF1, PSEN1, IGF2BP1, NME4, WDR36, N4BP1, BMPR2, DR1, NEDD4L, SOCS4, MRPL35, RDH11, PLD3, ATG4D, PRDM4, CDKAL1, DMTF1, MAP3K7, PIAS2, CDC42SE2, SHC2, AP2B1, MCM2, SCARB2, NR3C2, UBE3A, RNF38, IDS, KCNJ6, F11R, ANXA11, GNA13, FXR1, SMAD9, KHNYN, RBBP9, LRRK1, DDX21, ZNF562, TFAM, AZIN1, TBC1D30, ZFAND5, AQR, UBR1, PGAP6, ZBTB10, GABPA, NDUFB2, NUP62CL, REPIN1, DNAJC16, HNRNPU, SETD1B, EIF3M, MEGF9, MBP, ARHGEF12, CYB5R3, SLC39A10, LDLRAD4, MAML2, NAA50, HELLS, STEAP2, ARSJ, NFIB, STK4, PLEKHA3, DIAPH2, HOXB7, TRIM13, ERO1A, PGAM5, PHC2, RPA1, SNX8, HOMER2, ETS2, DDX6, HIPK1, AHCYL2, RO60, ZNF557, RNPS1, SOX6, COX10, FYTTD1, SPOPL, SERPINB9, HIPK3, CBFA2T2, DHX36, ATL2, AK3, NQO1, IFNGR2, ADH5, PARP16, SLC17A5, SS18, WAC, MEF2A, EEA1, ARID1A, CIITA, IFI44L, ZEB1, SPTLC2, TANC2, YOD1, THAP5, PDCD2, ATXN1, GTF3C4, AKAP12, MAN2A2, FOXJ3, FBXO3, EFNA5, SLC25A45, RSRC1, POM121, BDP1, CCND2, SLC33A1, KDM2A, SENP1, ARNT2, ERG, CILK1, MTAP, SNRNP48, ZKSCAN8, NISCH, CCNG2, DGKA, HOXA1, NFATC2, PRKAA2, UBE2K, CBLB, TSPAN31, GLIPR1, WDR48, QKI, RLIM, SLC9A2, RSL1D1, BMI1, ATM, THUMPD2, PDS5A, DUSP7, ERCC3, PGM2L1, PTPN23, TCEANC2, CHST11, SEPTIN7, GGA3, CYTH2, ZNF268, SLFN5, XPOT, VCPKMT, VGLL4, CIRBP, RAB40C, HSPA4L, HNRNPLL, TMF1, MBD2, STK24, PGAP2, MBD1, C1GALT1, RBPJ, FAM161A, MZT1, TBC1D25, BTG3, RBAK, PLEKHG3, MFSD6, ATP13A3, GNPDA2, SP1, ABCC1, TP53RK, ANTXR2, TPR, ZIK1, MKNK2, BRWD1, LSG1, EXOC8, VAV2, NLRC5, POLR2J2, NUDT15, RUNX1, KCTD15, PTPRR, DNM1L, MFN1, DCTN6, SLC39A9, JUN, DECR1, DYRK2, PHB1, SNX27, PRDM2, DPAGT1, KANSL3, UTP23, DESI2, BCL2L1, NOL11, CBFB, RRM2, PRKAR2B, DLG3, CDK18, TFPI, TRAFD1, RPL38, LYN, PMS1, PHC3, AGO1, TAOK1, GALNT2, SMOC1, MID1, CNIH1, VEZT, SMARCAD1, STRBP, AASDHPPT, ADNP, ZNF100, VAPA, TPD52L1, TRAK1, ZNF527, SMPD1, COL25A1, TMEM106B, SYT9, TMEM123, GRSF1, CTBP1, SLC2A13, RC3H2, MEF2D, PDK4, CEP20, FOXRED2, CASK, PPP1R12B, NUDT4, NOL8, ADCY1, FLII, MAPKBP1, MECP2, LRP5, EIF2AK4, EIF5AL1, EIF1AD, BAZ2A, ACOT13, LIFR, PEF1, SNX9, TENT4B, ZBTB38, CHTF8, EZH1, SLC26A2, NPC2, KHSRP, SLC38A2, INPP5E, SEPTIN11, ISYNA1, MTPAP, PLCXD3, ARGLU1, DROSHA, SUPT7L, TXNL1, SPECC1, FUT4, SLC39A6, CACUL1, DAB2, ZNF772, FBN2, FANCM, RAP1B, SELENON, CBX5, PCGF5, MPZL1, TMEM161A, APC, FYRD1, CA13, CDK6, SOD2, MAFG, AP4E1, NPEPPS, MMS22L, KPNB1, KIDINS220, ESD, HMGXB4, CSNK1G1, ASPNAT, CBX2, FYCO1, SGPL1, MIDEAS, CADM1, HAUS6, ZNF440, SRI, UHMK1, FBXL5, RAB7A, MAP2K1, MLXIP, ZNF326, CEP43, ERC1, CREB5, INPP4A, VCL, DTX3L, RFT1, SAT2, CD4, TYW3, MFAP3, DCAF6, STXBP5, PPARA, GLYR1, CACFD1, TMEM138, AP1B1, STT3B, TMED3, ATP2B1, ATP11A, LPGAT1, EIF1AX, TGFB2, CCNDBP1, ARIH2, NUP43, PRKAR1A, LMBR1, SRSF1, GJC1, CDK2, RICTOR, RTL10, MOB1A, SMAD4, ZFP37, GALNT10, PTP4A2, ERGIC2, XIAP, YIPF3, CSRNP3, PAK2, ZNF585A, GRPEL2, BRAF, BCAT1, AGO4, POLR2M, BCLAF1, ZNF232, POLR2D, SPAST, SMURF1, RPS15A, IGF1R, DDX5, MIS18BP1, MTMR14, AJUBA, AKT3, GNE, TMEM33, VCPIP1, SRSF10, HYOU1, CLIC4, SENP5, CCT5, TGFBR3, EIF2B5, ABCF1, ATMIN, SFXN1, CARD8, TOR1AIP1, MOCS2, PPP4C, TNRC6A, SMC1A, LPCAT3, POLR1A, PRKACA, BCL2, CYLD, HSP90AA1, P2RX6, TTBK2, PTPN21, UBE2G1, RAP1GDS1, OLFML2A, AFF2, SEC31A, PALB2, ENAH, PHF3, PNRC2, LCORL, MTPN, TRUB1, SSH1, PTP4A1, LIN54, MED6, USP31, UTP25, SNX6, KPNA6, EIF2AK1, GIGYF2, NUP85, NREP, SUGP2, DDR1, USP45, SCN8A, UBR5, SRPRB, CPEB4, PDP1, ULK3, DVL3, DCTN5, MAP1B, DNAJC5, DELE1, RASL10B, ZMAT3, AFF4, SLK, PPP1CB, MRPS7, EIF4G1, PDE4D, SOAT1, EIF4EBP2, USP7, ONECUT2, H2AZ2, NR3C1, FRMD5, YES1, PPIP5K2, ERCC1, JKAMP, MINDY2, TFDP2, TMED10, SERF2, PHIP, CREB1, KLF12, HIF1AN, PODXL, MYCBP, MSMO1, NEIL3, PDHB, BUB3, SOS1, RAP1GAP2, CRY1, APOLD1, AGL, HSPA5, SMAD3, FNIP1, PPID, ALG3, ATG2A, PLAG1, TGFBR1, GPM6A, SYNCRIP, UBE2Q2, ADAR, POU2F1, SMARCE1, SLC36A1, SRSF2, CCNB1IP1, ARCN1, USP13, RNF212, PCDHGC5, SP3, AFF1, THG1L, GTF2E1, AKT2, FMNL3, COX11, FBXW2, GMFB, ABCC5, MICAL3, PPP4R1, ABHD2, RPS23, ETF1, IPO7, ANOS1, IP6K1, PAK4, ZNF148, TOLLIP, NIPSNAP1, LNPEP, CDH13, TRAF5, CD46, LRIG3, RCAN3, RCHY1, FRMD6, ASCC3, FBN1, NUDT21, SMURF2, SLC7A2, BRCA1, CBX6, TEAD1, USP46, MOB4, CREBL2, TBC1D7, MEF2C, KPNA1, KCTD10, STARD4, AGPS, KDM4A, MTSS2, ALG8, DERL1, GJB3, CNST, RHOBTB3, CPT1A, ILF3, DIAPH1, ZNF780A, ELOVL4, DRAM1, JMJD1C, GGA2, FANCG, RFFL, FBXO31, GCFC2, TADA2A, TBKBP1, XPNPEP3, MRTFB, ETNK1, PPP1R3E, TM7SF2, GAS2, HNRNPDL, GPATCH8, ZC3H7B, RBM27, LASP1, DGKZ, ELK4, CCNP, COX18, PRKD3, BCKDHB, PDE5A, JMY, KLHL2, GANAB, XYLT2, ZNF117, FNBP1, ITGAV, RBM38, ZNF24, SNX1, CALCOCO1, PLA2R1, PRDM16, ATRN, FOXJ2, ZNF614, ARFGAP2, CDC34, AMPD2, RNF4, ADGRG1, MCU, DDX42, BBX, PDLIM5, ASTN2, DSE, CCNT1, RFC3, TUT4, ZNF606, NPRL3, KIF18B, HTT, MYO5A, RAB10, SLC9A6, CASC3, ETV1, OGFOD1, PEX10, ZNF738, TBC1D4, IKBIP, CCNG1, PPP1R12A, IBTK, CECR2, CD164, DCLRE1A, PACS1, APP, C3orf38, SLC25A30, RALB, ZNRF3, PHF6, PPP2R5D, RPL29, DUSP16, DNAJC10, FOXRED1, NLN, SLC5A3, TNFSF9, POLR2J3, HEG1, ZNF678, HNRNPC, ATAD1, ZBED3, UBA5, LARP4, MBNL3, ELOVL6, PRSS23, CHD6, AMOT, STK17B, RAB14, POGZ, RFWD3, CREM, MPHOSPH9, C9orf72, SBNO1, SCARA3, SCRN1, MSN, DBF4, GATAD2A, CNOT4, ATP2A2, TMTC1, FNDC3B, GNAI1, PSD3, PGBD1, ZBTB34, GFOD1, PRKCA, MARVELD2, GPI, MARK1, SLC39A13, ACIN1, FNBP1L, VPS37A, LDLRAD3, SRPK1, FOXN2, DNPEP, CUL4B, TTLL4, NSD1, NSD2, RAD18, AGK, DHTKD1, DCAF10, SPTBN2, GPR157, CCDC85C, TOR4A, RPS6KB1, TYW5, CERT1, RANGAP1, NSD3, PLEKHM1, PER2, DLG1, SLC25A36, VPS41, SLC2A3, PTTG1IP, PEX2, MAVS, GATAD2B, TP53BP1, GLP2R, AVL9, FAM13A, MAP3K21, B4GALT4, EIF4E2, PSMD3, MCFD2, PAPPA, EMP2, INTS2, MLLT6, DCP2, FKTN, ZBTB44, SYNPO, RACK1, TOP2B, CHD2, PTPN14, TRAM2, CPA4, NF2, PRPSAP1, TRIM35, ZNF142, POU6F1, CANT1, PORCN, LIN28A, PDE8A, RNF11, SATB2, ABHD14A-ACY1, MAN1A2, PDIA3, PPP2R5E, FSTL1, CLINT1, MACIR, PLA2G15, FOXP2, SFT2D2, ABI2, BACH1, SIK2, AGO2, PRPF38B, AMOTL1, CDS1, PYGO1, RASAL2, GAB1, SNRNP200, TUBGCP3, ZNF260, LARP4B, SEC14L1, NDC1, AFG2A, MARVELD1, IBA57, GAB2, ATP6V1C1, GAPVD1, OMA1, RPS19, JCAD, GAS7, MYO1D, OSBPL3, BAG2, ARHGAP19, THBS1, SLC44A1, RAD23B, TCF3, LARP1, RALGPS2, CPD, TCIM, RALGAPB, SLC2A14, HMGA2, CSNK2A2, SFXN2, SNF8, SEC61A1, TRIM25, NMD3, HOXD8, KCTD2, BZW2, ADCY9, SLC75A1, MAGI2, FGF9, AK4, TBC1D14, KDM3A, MPP2, BRD4, CTDSP2, ENTPD1, HDAC4, ADAM10, NAP1L1, MTUS1, DCAF8, ASH2L, RNF144B, BPNT2, ADPGK, GUF1, GTPBP4, PLEKHA1, CAND1, GCSAM, NECAP2, STC2, SETD7, VMA21, CDK19, SLC35B4, UQCR11, CACNB4, CCAR1, PTAR1, PPP4R2, VASP, ZNF451, NADK2, GNL1, SLC7A11, HSDL2, JAZF1, CDK8, FADS2, UBN1, MIS12, SF3A1, GGNBP2, PCDHGB2, PVR, MTMR9, CCNT2, TNFRSF10A, BTBD7, TXLNG, EIF4A2, IPCEF1, ADAT2, TTF2, AMMECR1, MCL1, SYNJ2BP, HECTD4, SOX11, NDRG3, OTUB2, UGGT2, ACSS2, NOC3L, BRD2, AKAP5, NRARP, FUZ, PSMF1, PPP1R9A, ANAPC7, ZNF708, APTX, TACC1, SCYL3, ANKRD40, ETS1, PTPRB, ESPL1, PHKA1, USP8, KMT5B, ZC3H12C, PPP6R3, PSG5, EPRS1, PLXDC2, PIP4K2C, CABLES2, MLLT10, CHST3, LRTOMT, ITPRIP, SPRED1, ERRFI1, ANKRD11, ITGB5, PIM2, KIF15, MYB, TRA2B, GLRX3, RPS14, STIM1, OSBPL10, KCTD12, MED1, USP38, TLCD4, HDLBP, TMTC3, RBM28, PRPF40A, RNASE4, AGO3, ANKRD49, IST1, TTLL7, RAB11FIP1, SERP1, ZNF417, CUX1, EPG5, MBTD1, IRF4, GPR180, TRIM14, PPIG, NEDD4, HMGB1, XPO4, IKZF2, CDS2, MALT1, PIK3C2B, AK2, RAP2A, KIF1B, NDRG4, SFMBT1, WBP2, ALDH1L2, RASSF8, NRBP2, GTPBP10, LSM14A, RC3H1, ARHGAP28, EXT2, NHS, TPP1, CCDC6, AKT1S1, OSBPL9, WASHC4, INO80D, WARS2, ZHX3, SUCLA2, SDCBP, TKT, BCAP29, ATP2B4, TIMP2, SRD5A1, NDUFS1, RNF217, GOLIM4, ATPAF1, CNTRL, QTMAN, HDAC2, CYFIP2, GALNT1, TMBIM6, PCCB, PRMT3, PANK3, TNFAIP1, CDCA7L, BLOC1S1, KATNAL1, RORA, PPP1R15B, GXYLT1, SOX12, REPS2, TWF1, SAR1A, RIPK2, NMT1, ABCC3, NFAT5, UBE2W, ANKS1A, ZC4H2, SNX13, GLI2, NIPA1, PIK3CB, VPS35, DCUN1D1, MTHFD2, HDGF, MTCL2, PARVB, DVL1, BACE1, RRAGD, MKLN1, NAV1, ZNF644, SNURF, ZNF827, WASHC3, RPL23, FAR1, GNG5B, AGPAT3, POLK, CAPRIN2, EIF3H, RPL28, RYBP, TNRC6B, RAB5B, TXNDC5, CYB561D1, TTC5, BBIP1, MBNL1, SRSF11, DNAJC6, ORC5, GDF11, MXI1, MAP1LC3B, SYNE2, MLEC, ZEB2, MPC2, KIF3A, CDC42BPA, IL1RAP, PDS5B, AKAP1, TUBB6, HDGFL3, OSBPL11, RAB31
